Paper: PMC12530674
Source: Rummagene, which extracts columns of genes from supplementary tables. Genes are given as human symbols even where the study used another organism, and not in the table's order.

Column: JCE-36-2662.nxml-Table_1-ACM_gene
Genes (8): DES, DSC2, DSG2, DSP, JUP, PKP2, PLN, TMEM43
